Paper: PMC8899192
Source: Rummagene, which extracts columns of genes from supplementary tables. Genes are given as human symbols even where the study used another organism, and not in the table's order.

Column: JCMM-26-1594-s002.docx-0-Antigen
Caption: in search for sex‐ and age‐associated differences in their surface expression profiles (Tables 1, **S4**)  Table S4  Click here for additional data file
Genes (24): ANPEP CD19 MCAM FUT4 PTPRC ITGA6 THY1 NGFR CD24 CD274 CD14 CD163 NCAM1 VCAM1 CD34 CD200 KIT ITGB1 NT5E ALCAM MME CD44 CD4 PECAM1

Column: JCMM-26-1594.nxml--Surface_antigen
Genes (10): CD44 CD4 FUT4 ANPEP CD34 CD14 CD19 PECAM1 MME ITGB1

Column: JCMM-26-1594.nxml--Surface_antigen_1
Genes (11): KIT NCAM1 THY1 NT5E ICAM1 CD163 PTPRC ITGA6 VCAM1 MCAM ALCAM
